Gene lists read by software from the paper's tables and supplementary files (Rummagene). Names were converted to human gene symbols, whatever the organism studied; row order is not kept.

Genes (5): ALK BRCA1 IRS1 KMT2D TP53
Column: 12920_2023_Article_1776.nxml--Gene
Caption: germline variants testing using blood specimen revealed three mutations of unknown clinical significance, including: BRCA**1**  Genomic alterations of ureteral HAC by NGS testingBRCA1IRS1ALKTP53KMT2D

Paper: PMC10762854
